Paper: PMC6403364
Source: Rummagene, which extracts columns of genes from supplementary tables. Genes are given as human symbols even where the study used another organism, and not in the table's order.

Column: 41467_2019_9050_MOESM7_ESM.xlsx-Sheet1-Unnamed_1
Caption: has been reported to repress VegfA expression by directly binding to the VegfA promoter region25,2**6**  Supplementary Data 6
Genes (121): ALX3, BARX1, BSX, CEBPA, DLX6, DMRT3, EBF1, EGR1, ELF1, ELF5, ELK4, EMX1, EMX2, EN1, EN2, ESX1, EVX1, EVX2, FIGLA, FLI1, FOXA1, FOXC1, FOXD1, FOXD2, FOXI1, FOXK1, FOXK2, FOXL1, FOXO3, FOXO4, FOXO6, FOXP1, FOXP2, FOXP3, GATA2, GATA3, GATA5, GATA6, GBX1, GBX2, GSC, GSC2, GSX1, HESX1, HIC2, HMBOX1, HOXA13, HOXA2, HOXB13, HOXB2, HOXB3, HOXC10, HOXD11, HOXD13, ID4, ISL2, ISX, KLF14, KLF16, KLF4, KLF5, KLF9, LBX1, LBX2, LHX2, LHX6, LHX9, LMX1A, LMX1B, MEIS1, MEIS2, MEIS3, MEOX1, MEOX2, MIXL1, MNX1, MSX1, MSX2, MYB, NFATC1, NFATC3, NFIA, NFIX, NFKB1, NKX6-1, NKX6-2, NOTO, OTX1, OTX2, PAX4, PDX1, PITX3, POU6F1, PRDM1, PRRX1, RAX, RAX2, RBPJ, REL, RELA, SHOX, SNAI2, SOX10, SOX13, SOX15, SP1, SP2, SP3, SP4, SP8, STAT3, TBR1, TCF3, TCF4, TEAD3, UNCX, VAX1, VAX2, VSX1, VSX2, ZNF384

Column: 41467_2019_9050_MOESM4_ESM.xlsx-sheet1-Unnamed_3
Caption: expression analysis identified a total of 5186 differentially expressed genes (DEGs, FDR <0.05) with 22**3**  Supplementary Data 3
Genes (821): A2M, AAMP, ABCB5, ABCF2, ABHD6, ACLY, ACP5, ACSBG2, ACSL1, ACTL6A, ADGRA3, ADGRD1, ADGRF5, ADIPOQ, ADIPOR2, AGAP1, AGPAT3, AGTPBP1, AIDA, AK1, AK2, AK5, AKAP17A, AKTIP, ALAD, ALDH4A1, ALDOA, AMBP, ANAPC2, ANGPTL2, ANGPTL5, ANK3, ANKRD2, ANKRD28, ANKS1A, ANO1, ANTXR1, ANXA11, APCDD1, APP, ARAF, ARHGAP12, ARHGAP6, ARHGEF3, ARHGEF38, ARID1A, ARID3A, ARL5A, ARL5B, ARPC1A, ARRB2, ARRDC2, ART1, ASB12, ASCL1, ASF1A, ATF5, ATP13A2, ATP1B2, ATP2A1, ATP2B1, ATP5MC2, ATP5ME, ATP6V1C1, ATP6V1G1, ATP8A1, ATRN, ATXN2L, ATXN7, B3GALT2, B3GAT2, B3GNT6, B4GALT1, BACC1, BAP1, BAX, BCAT1, BCKDK, BCL2L11, BCL2L14, BECN1, BEST2, BIN1, BLVRA, BMAL2, BMI1, BMP7, BRSK2, BSN, C10orf90, C11orf96, C9, CACNG5, CADM1, CADPS, CALM3, CAMK1, CAMK2D, CAMK2G, CAMKK2, CAMKV, CAMP, CAPN1, CAPN3, CARM1, CARMIL1, CARNMT1, CASQ1, CAV1, CBFB, CBLL1, CBR1, CCDC18, CCDC71, CCN2, CCNO, CCT5, CD74, CDC42, CDC42BPB, CDC6, CDCA4, CDK11B, CELF1, CELF3, CELSR3, CEP70, CEP83, CFAP20, CFAP97D1, CFB, CFI, CHID1, CHKB, CHRD, CHST9, CIB3, CKB, CLCN2, CLDN18, CLVS1, CMKLR1, CNN1, CNOT10, CNOT6L, COL14A1, COMT, COPS7B, CORO2B, CORO6, CRABP2, CREB1, CREBBP, CREG1, CRK, CRMP1, CRY2, CRYM, CSTB, CTCF, CYCS, CYGB, CYLD, CYP27A1, CYP27C1, CYP2E1, CYP2J2, CYP3A4, CYP4B1, DAAM1, DBN1, DCAF6, DCK, DCP1A, DCTN2, DDX19B, DEPTOR, DGCR8, DHCR7, DIAPH3, DIDO1, DNAAF9, DNAI7, DNAJC5, DNASE1L3, DNMT3A, DSCAML1, DTNA, DTX2, DUS1L, DVL3, DYNC1I2, E2F7, EBF3, ECM1, ECM2, EDIL3, EEF1E1, EEIG1, EFNA1, EFNB2, EHD4, EIF4E2, EIF4ENIF1, EIF5, ELAPOR2, ELAVL1, ELAVL3, ELOF1, ELOVL7, EML4, EMX1, EMX2, ENO1, ENO3, ENPP2, ENTPD4, EPB41L3, EPHA4, EPHB2, EPHX1, EPPK1, EPX, ERC1, ERC2, ERN1, ESYT2, ESYT3, ETV1, ETV3, EXOC6B, FAM135A, FAM168B, FAM3D, FANCE, FAXC, FBLN1, FBXO28, FBXW5, FGF12, FGF19, FGFR1OP2, FGFR3, FKBP1B, FLAD1, FLNA, FNDC11, FNDC3A, FOSL2, FOXN3, FOXP2, FRMD4B, FTH1, FYN, FZD7, GAB1, GABRG2, GAL3ST4, GALNT6, GAP43, GAPDH, GAS2, GATA2, GATA3, GATA5, GBX2, GDAP2, GDPD1, GJB2, GLE1, GLIPR2, GNA14, GNAO1, GOLM2, GPBP1, GPN1, GPN3, GPR155, GPR160, GPR4, GPRC5C, GRAMD1C, GRAMD2B, GRIA4, GRIK2, GTPBP2, H2AC17, H2AC21, H2BC11, H2BC12, H3-3B, H3C15, HABP4, HAS1, HBS1L, HDAC6, HDHD5, HEPACAM, HES7, HIPK1, HM13, HMCN1, HMGB2, HMGN3, HNF1A, HNRNPA2B1, HNRNPCL1, HNRNPDL, HNRNPH1, HOMER2, HOXA10, HPCAL1, HRAS, HSPD1, HTR3A, ID3, IDH1, IFNLR1, IL17RE, IL1R1, ILF2, INPP5D, INSIG2, IRAK1, IRF8, JAKMIP1, KCNC4, KCNH5, KCNJ11, KCNJ16, KCNK5, KDR, KHK, KHSRP, KIAA2013, KICS2, KIF13B, KIF21B, KIF4A, KIT, KLC1, KLHL9, KMT2D, KTN1, L1CAM, LAMB2, LARP1B, LDHA, LDLR, LDLRAP1, LGALS9C, LGALSL, LHFPL2, LHFPL6, LIM2, LIMD2, LIN7C, LLGL1, LLGL2, LMNA, LPP, LRP1, LRP11, LRTM1, LSM14A, LSM4, LTBR, LYPD2, LYPLAL1, MACROH2A2, MAP3K12, MAP3K7, MAPKAP1, MAPKAPK2, MAPRE1, MARCHF3, MAST3, MAT2A, MAZ, MBNL1, MDGA1, ME2, ME3, MED31, MFAP2, MGLL, MICAL2, MICAL3, MID1, MIDN, MIS18BP1, MITF, MLF2, MLPH, MMD, MNX1, MOAP1, MORC3, MRC1, MRPS33, MSRB2, MSRB3, MST1, MTO1, MTPN, MUC1, MUC4, MUC5B, MYBPC3, MYC, MYD88, MYH1, MYH2, MYH4, MYH8, MYL1, MYO18B, MYO1D, MYO1E, MYPN, MYRF, NAB1, NAT16, NCK1, NCLN, NCOA4, NCOR2, NDFIP2, NDRG2, NDRG4, NEB, NEDD1, NEK6, NELL1, NELL2, NHSL1, NKAIN2, NLGN2, NME2, NOCT, NOTCH3, NOVA1, NPM1, NPM2, NPR1, NPTN, NR1I2, NRBP1, NRG4, NRP1, NRXN2, NRXN3, NT5DC2, NTN1, NTN4, NTRK2, NUBP1, NUCB1, NUGGC, NUP205, NUP35, NXPE3, OBSCN, OCIAD2, OCM2, OGDH, ONECUT1, ONECUT2, ORAI1, OTOGL, OTOP3, OXTR, P2RY6, P3H2, P4HA2, PACSIN1, PACSIN3, PAK3, PAK4, PAM, PAPSS1, PARP14, PAX8, PBRM1, PC, PCDH11X, PCDHGC5, PCGF3, PCNA, PCP4L1, PDE12, PDE3B, PDGFRA, PDLIM3, PDPR, PDXK, PEA15, PEBP1, PELP1, PEX1, PFN2, PGK1, PHC1, PHF1, PHF13, PHLDA2, PHLDB1, PIEZO1, PIK3C2B, PITPNB, PITPNC1, PKHD1L1, PKM, PKNOX1, PLAC8, PLEKHB1, PLEKHG1, PLIN2, PLP2, PLSCR1, PLSCR3, PMM1, PMVK, PNKP, POLR2L, PPIF, PPM1L, PPP1R14A, PPP1R14B, PPP1R1A, PPP1R26, PPP2R2A, PPP2R5E, PPP3CA, PPP6R1, PRELID3B, PRKAG2, PRKCB, PRKCD, PRNP, PRR5L, PRRT1, PRRT2, PRSS33, PRSS8, PRUNE1, PSMA5, PSMD4, PSMF1, PTEN, PTMA, PTPN13, PTPN3, PTPN5, PTPRR, PTPRT, PUM1, PYGO1, PYGO2, QKI, QRICH1, RAB10, RAB11FIP3, RAB13, RAB22A, RAB3C, RAB3IP, RAB8B, RAMAC, RANGAP1, RASL11A, RASSF1, RBBP6, RBFOX1, RBL1, RBM43, RCN1, REEP1, REPS2, RFX7, RGS20, RHBDF1, RIMS1, RLIM, RMND1, RNF169, RNF213, ROBO2, RPL11, RPL7A, RPP25L, RPS9, RRAS2, RUSF1, RXRG, SALL4, SAMD10, SAMD9, SAMHD1, SAP30L, SAT1, SCAMP1, SCAMP3, SCN4B, SCRT2, SEC14L1, SEC31B, SEC62, SEL1L, SEMA4D, SEPHS1, SERINC1, SERPINA1, SERPINE2, SERPINH1, SEZ6L2, SGCD, SGCG, SH3GL2, SH3GLB2, SHROOM3, SIRPB1, SKI, SLAIN2, SLC16A13, SLC18A2, SLC22A5, SLC2A10, SLC2A4, SLC2A9, SLC30A10, SLC31A1, SLC34A2, SLC35F4, SLC37A2, SLC41A2, SLC5A8, SLC6A13, SLC6A5, SLC6A8, SLCO2B1, SMAP1, SMAP2, SMARCD3, SMTN, SMURF1, SMURF2, SNPH, SNRPA1, SOD2, SOX15, SPEF2, SPNS1, SPOCK2, SRGAP2, SRSF3, SRSF7, SRXN1, SSB, SSR4, ST3GAL4, ST8SIA6, STAT1, STAT3, STMN2, STMN3, STX16, STX1B, STYX, SUGP1, SUV39H1, SVEP1, SYN1, SYN3, SYNM, SYNPO, SYNPR, SYP, SYPL1, TAC1, TACC3, TAF13, TAF15, TANC2, TAOK1, TAOK2, TBC1D4, TBX6, TBXAS1, TCF12, TEAD1, TENM3, TENT4B, TERF2, TESK1, TFAP4, TFDP1, TFG, TH, TIA1, TIMM10B, TIMM23, TIMP1, TIMP4, TLCD3B, TLCD4, TLN2, TMC7, TMED1, TMEM106B, TMEM130, TMEM178B, TMEM230, TMEM50A, TMEM51, TMEM54, TMEM63B, TMEM86A, TMT1A, TNFAIP3, TNIK, TNKS, TNNI1, TNNI2, TNNT3, TNPO1, TOM1, TPBG, TPM1, TPM2, TPP1, TPX2, TRAF2, TRIM2, TRIM25, TRIM28, TRIM39, TRIM54, TRIM55, TRIM71, TRIM72, TRIM9, TRPC6, TRPM2, TRPM7, TRPV6, TSC22D2, TSC22D3, TSPAN17, TSPYL4, TTBK1, TTC31, TTC33, TTLL1, TTN, UAP1, UBA1, UBA52, UBE2S, UBP1, UBR4, UCP2, UEVLD, UFC1, UGDH, UHRF1, UNC13A, UPRT, UROC1, USO1, USP37, VAMP4, VAV1, VDAC1, VENTX, VGLL4, VKORC1L1, VWF, WARS1, WDR13, WDR62, WLS, XAB2, XKR4, XKR6, XYLT2, YAP1, YBX2, YIPF3, YPEL1, YPEL2, YPEL3, YPEL5, YRDC, YTHDF1, YTHDF2, ZBTB46, ZC3H6, ZCCHC7, ZDHHC14, ZIC2, ZMPSTE24, ZNF160, ZNF214, ZNF235, ZNF268, ZNF300, ZNF346, ZNF384, ZNF420, ZNF484, ZNF569, ZNF577, ZNF653, ZNF704, ZNF710, ZNF773, ZNF84, ZSWIM8, ZSWIM9, ZWINT
